Paper: PMC10970002
Source: Rummagene, which extracts columns of genes from supplementary tables. Genes are given as human symbols even where the study used another organism, and not in the table's order.

Column: ijms-25-03262.nxml-Table_1-Gene_Symbol
Genes (34): ADM, ASPM, CDCA3, CDKN1C, CENPF, CEP57, CIAO2A, DAB2, DDIT4, DRC4, DUSP1, FOS, FOXL2, FZD5, GADD45A, GPNMB, GUF1, HMGB2, HOPX, ITPKA, JUN, KIFC1, MAF, MIS18BP1, NUSAP1, OLFM3, PARD6B, PCDHGA7, PTPRG, SEPTIN9, SLC17A3, TOP2A, TTK, VMP1
